Paper: PMC12539134
Source: Rummagene, which extracts columns of genes from supplementary tables. Genes are given as human symbols even where the study used another organism, and not in the table's order.

Column: 12943_2025_2471_MOESM2_ESM.docx-3-Supplementary_Table_5_Oligonucleotides_of_RT-qPCR_primers_used_in_the_study
Genes (14): PDGFB MMP9 CCL22 MMP2 CCL23 TGFB1 VEGFA IL10 MRC1 CCL17 CSF1R CCL2 ARG1 CD163
